Paper: PMC9708788
Gene lists read by software from the paper's tables and supplementary files (Rummagene). Names were converted to human gene symbols, whatever the organism studied; row order is not kept.

Column: mmc2.docx-0-Gene
Caption: Supplementary materials 20221019.docx
Genes (6): CHRM3, CHRM5, CHRNA5, CHRNA7, CHRNA9, CHRNB2
